Source: Rummagene, which extracts columns of genes from supplementary tables. Genes are given as human symbols even where the study used another organism, and not in the table's order.

Genes (17): CYBA, F2RL1, FZD5, TLR2, CD55, HSPA1A, TLR6, PLAUR, ADAM8, HYAL2, CD14, IL1B, CEACAM1, FCER1G, MAPK3, SORL1, LYN
Column: SupplementaryTable5RNAseqGroupAvs118.xlsx-GSEA-GO-Unnamed_10
Caption: The PBMC transcriptome data from the CF (**Supplementary Table 5**)

Genes (18): PTPN6, LRRK2, PRKCD, TLR4, TLR2, F2RL1, CCL3, IGF2R, FPR2, ITGB2, CD14, S100A9, PYCARD, HSPA1A, TGFB1, LYN, CYBA, SIRPA
Column: SupplementaryTable5RNAseqGroupAvs118.xlsx-GSEA-GO-Unnamed_11
Caption: The PBMC transcriptome data from the CF (**Supplementary Table 5**)

Genes (19): HYAL2, FPR1, IL1B, BSG, CD14, RAF1, F2RL1, SORL1, ITGAM, ITGB2, LYN, PTAFR, TLR6, TLR2, CEACAM1, HLA-E, ADAM8, NOD2, PTPN6
Column: SupplementaryTable5RNAseqGroupAvs118.xlsx-GSEA-GO-Unnamed_12
Caption: The PBMC transcriptome data from the CF (**Supplementary Table 5**)

Genes (20): CEACAM1, HCK, NOD2, F2RL1, PYCARD, TLR4, LYN, RIPK2, TLR2, SORL1, S100A9, CD14, ITGAM, LILRB2, SLC11A1, TREX1, PLAUR, B2M, PRKCD, ADAM8
Column: SupplementaryTable5RNAseqGroupAvs118.xlsx-GSEA-GO-Unnamed_13
Caption: The PBMC transcriptome data from the CF (**Supplementary Table 5**)

Genes (17): PTAFR, C3AR1, HSPA1A, IL18RAP, ADAM8, RAF1, ITGB2, LYN, PYCARD, RIPK2, CEACAM1, TLR6, FPR2, CD14, F2RL1, FGR, SLC11A1
Column: SupplementaryTable5RNAseqGroupAvs118.xlsx-GSEA-GO-Unnamed_14
Caption: The PBMC transcriptome data from the CF (**Supplementary Table 5**)

Genes (20): PYCARD, ITGB2, ADAM8, PRKCD, LYN, F2RL1, FPR2, PTPN6, S100A9, CEACAM1, TGFB1, TLR4, PTAFR, GRN, NOD2, FPR1, TBK1, TNFAIP3, RAF1, ITGAM
Column: SupplementaryTable5RNAseqGroupAvs118.xlsx-GSEA-GO-Unnamed_15
Caption: The PBMC transcriptome data from the CF (**Supplementary Table 5**)

Genes (23): F2RL1, S100A8, TLR9, ADAM8, NOD2, TBK1, MAPK14, CCL19, PYCARD, GRB2, CEACAM1, FPR2, IL1B, PLAUR, PTAFR, TNFAIP3, TLR2, CD55, S100A9, CD46, ZC3H12A, PRKCD, FPR1
Column: SupplementaryTable5RNAseqGroupAvs118.xlsx-GSEA-GO-Unnamed_16
Caption: The PBMC transcriptome data from the CF (**Supplementary Table 5**)

Genes (26): HCK, NFAM1, TNFAIP3, RIPK2, BCL10, ZC3H12A, PLAUR, RELA, ADAM8, FPR2, S100A8, F2RL1, LYN, BCL6, ARRB2, CCL3, PRKCD, IL1B, CD14, HSPA1A, SOCS1, TNFRSF1B, SIRPA, TGFB1, SLC11A1, TGFA
Column: SupplementaryTable5RNAseqGroupAvs118.xlsx-GSEA-GO-Unnamed_17
Caption: The PBMC transcriptome data from the CF (**Supplementary Table 5**)

Genes (25): NOTCH1, P2RX1, ICAM1, FGR, IL1R1, C5AR1, TGFA, PTPN6, CYBA, ITGB2, CCL3, PELI1, FCGR1A, TGFB1, TYROBP, LRRK2, MAPK3, ADAM8, F2RL1, BST2, RELA, ARRB2, S100A9, BCL6, FPR2
Column: SupplementaryTable5RNAseqGroupAvs118.xlsx-GSEA-GO-Unnamed_18
Caption: The PBMC transcriptome data from the CF (**Supplementary Table 5**)

Genes (27): EDN1, SIRPA, ANGPT1, PELI1, MAPK3, RAB1A, TRIB1, CCL19, ADAM8, FGR, TBK1, TGFB1, HFE, TNFRSF1B, BST2, S100A8, TLR6, CLEC7A, ITGB2, HSPA1A, CCL3, LILRB2, LRRK2, GRN, IL1R1, ROCK1, FCGR1A
Column: SupplementaryTable5RNAseqGroupAvs118.xlsx-GSEA-GO-Unnamed_19
Caption: The PBMC transcriptome data from the CF (**Supplementary Table 5**)

Genes (27): CD58, PAK1, PGLYRP1, MMP9, ADAM8, NFE2L2, PLCG2, TLR2, HSPA1A, PTPN6, HYAL2, IGF2R, TNFAIP3, BST2, RAB1A, ITGB2, VEGFA, GHRL, MAPK3, RAF1, LYN, TLR4, CR1, STXBP2, F2RL1, S100A9, TGFB1
Column: SupplementaryTable5RNAseqGroupAvs118.xlsx-GSEA-GO-Unnamed_20
Caption: The PBMC transcriptome data from the CF (**Supplementary Table 5**)

Genes (30): GRN, EDN1, CLEC4D, TLR9, AGPAT2, LYN, SORL1, S100A9, ADAM8, S100A8, FES, NOD2, FFAR2, SREBF1, PAK1, B2M, TNFRSF1B, PTAFR, ITGB2, F2RL1, GHRL, PYCARD, ITGAM, S100A12, PTPN6, TICAM1, TLR6, TCIRG1, RELA, IKBKG
Column: SupplementaryTable5RNAseqGroupAvs118.xlsx-GSEA-GO-Unnamed_21
Caption: The PBMC transcriptome data from the CF (**Supplementary Table 5**)

Genes (26): SOCS1, LYN, TLR6, CCL3, PYCARD, SELL, HDAC5, EDN1, S100A8, TLR4, TICAM1, PGLYRP1, S100A9, TNK2, ITGB2, ITGAM, FGR, IL1B, RIPK2, MAPK3, PELI1, NOD2, BCL10, HFE, ADAM8, HIP1
Column: SupplementaryTable5RNAseqGroupAvs118.xlsx-GSEA-GO-Unnamed_22
Caption: The PBMC transcriptome data from the CF (**Supplementary Table 5**)

Genes (28): TLR9, CR1, CEACAM1, S100A8, MMP9, PGLYRP1, FPR2, PRKCD, ADAM8, BSG, NOD2, F2RL1, TLR2, AKT1, RIPK2, NLRP6, HLA-E, TLR6, MAPK14, LRRK2, LYN, B4GALT1, CCL19, C5AR1, TLR4, CD58, RAF1, MAPK3
Column: SupplementaryTable5RNAseqGroupAvs118.xlsx-GSEA-GO-Unnamed_23
Caption: The PBMC transcriptome data from the CF (**Supplementary Table 5**)

Genes (28): TLR9, NOD2, GRN, MAPKAPK2, TLR6, TNFAIP3, FPR1, P2RX1, MAP3K3, TGFB1, CD14, BST2, F2RL1, SOCS1, RIPK2, ATP6V0C, ADAM8, TLR4, VEGFA, PGLYRP1, ITGB2, TBK1, GRB2, HYAL2, FGR, MAPK14, LYN, FPR2
Column: SupplementaryTable5RNAseqGroupAvs118.xlsx-GSEA-GO-Unnamed_24
Caption: The PBMC transcriptome data from the CF (**Supplementary Table 5**)

Genes (33): PPM1F, CEACAM1, LYN, FPR2, FGR, PLSCR1, PYCARD, ITGB2, GRN, CYBA, TLR2, MAPKAPK2, CCL3, SIRT2, TGFB1, CR1, LRRK2, F2RL1, PRKD2, PTPRN2, CCL19, TICAM1, BMP2, HCK, TLR9, TNFAIP3, TREX1, TBK1, ARRB2, RIPK2, GRB2, S100A12, SOCS1
Column: SupplementaryTable5RNAseqGroupAvs118.xlsx-GSEA-GO-Unnamed_25
Caption: The PBMC transcriptome data from the CF (**Supplementary Table 5**)

Genes (34): RELA, GHRL, BST1, PRKD2, FLOT1, SEMA4D, RAC2, SIRPA, TNFAIP3, ITGAM, SOCS3, MAPKAPK2, TBK1, SIRT2, SORL1, GRN, CYBA, TLR4, FPR2, ZC3H12A, RAF1, HLA-F, S100A12, HSPA1A, MAPK3, PRKCD, BAIAP2, PAK1, PYCARD, ICAM1, CR1, ADAM8, CLEC4D, TLR8
Column: SupplementaryTable5RNAseqGroupAvs118.xlsx-GSEA-GO-Unnamed_26
Caption: The PBMC transcriptome data from the CF (**Supplementary Table 5**)

Genes (36): SPRED2, NFAM1, MAPK3, CR1, EDN1, PRKD2, ADAM8, S100A8, PARP14, MAPK14, TRIM6, IL27, IL18RAP, TLR6, CLEC4D, PAK1, RELA, IKBKG, ZC3H12A, GDF15, GRN, TICAM1, LYN, PTPN6, IRAK2, HLA-F, CD55, ITGAM, SERPING1, AIM2, FGR, PSME2, TMF1, F2RL1, IL1B, BCL10
Column: SupplementaryTable5RNAseqGroupAvs118.xlsx-GSEA-GO-Unnamed_27
Caption: The PBMC transcriptome data from the CF (**Supplementary Table 5**)

Genes (33): PSME1, TICAM1, TGFB1, TBK1, SFRP2, B2M, FPR2, NOD2, ARRB2, IRAK2, ADAM8, TLR8, CLEC7A, TYROBP, CLEC4D, HLA-E, CCL3, FGR, SELENOK, RELA, BCL10, LYN, IKBKG, CR1, CD55, SERPING1, TLR9, ANGPT1, TNIP1, S100A9, GRN, GBP1, NOTCH1
Column: SupplementaryTable5RNAseqGroupAvs118.xlsx-GSEA-GO-Unnamed_28
Caption: The PBMC transcriptome data from the CF (**Supplementary Table 5**)

Genes (36): FLOT1, ADAM17, NLRP6, ROCK1, TNFRSF1B, S100A8, CLEC4D, TYROBP, FCER1G, FBXW7, IL1B, SIRPA, ICAM1, SOCS3, CD177, MMP9, RIGI, RPS6KA5, ANXA3, HLA-E, MAPKAPK2, FGR, F2RL1, ARRB2, CCL19, GRN, GNAI2, NOD2, VAV1, TLR6, HSPA1A, CD55, IKBKG, PTAFR, IFNGR1, TLR4
Column: SupplementaryTable5RNAseqGroupAvs118.xlsx-GSEA-GO-Unnamed_29
Caption: The PBMC transcriptome data from the CF (**Supplementary Table 5**)

Genes (35): PARP14, TLR4, PELI1, C5AR1, RIPK2, ITGB2, PGLYRP1, IL33R, ZC3H12A, RIGI, CD177, TLR9, NFKBIA, GHRL, PTPN6, CR1, TYROBP, BST1, TNFRSF1B, ADAR, PAK1, TNFAIP3, FZD5, SERPING1, VEGFA, RAF1, GRN, RHOG, FLOT1, CD55, SIRPB1, ADAM17, NEDD9, NCF1, ANGPT1
Column: SupplementaryTable5RNAseqGroupAvs118.xlsx-GSEA-GO-Unnamed_30
Caption: The PBMC transcriptome data from the CF (**Supplementary Table 5**)

Genes (38): TREX1, FLOT1, PIK3CD, SIRPB1, CSF1, CD177, DENND1A, EDN1, MAPKAPK2, BCL10, TNFRSF1B, AIM2, FGR, TNIP1, PPM1F, KLF4, CLEC4D, TLR4, CD59, MAPK3, SYAP1, TGFB1, BST2, GHRL, NOTCH1, IKBKG, NLRC5, C5AR1, HCK, ITGAM, VAV1, GLIPR2, NOD2, MAPK14, DYSF, PAK1, SLC11A1, TYROBP
Column: SupplementaryTable5RNAseqGroupAvs118.xlsx-GSEA-GO-Unnamed_31
Caption: The PBMC transcriptome data from the CF (**Supplementary Table 5**)

Genes (38): ARRB2, IL12RB1, RIGI, BCL10, F2RL1, DDX3X, S100A12, LYN, SIRPB1, NLRP6, EDN1, LILRA5, ITGAM, RIPK2, PYCARD, PAK1, TRIM6, TNFRSF14, BCL6, SH3BP5, IRAK2, TNFAIP3, PTAFR, STAT1, PRKCD, HFE, TREX1, INPP5K, GRN, GSN, VEGFA, C5AR1, FLOT1, NOTCH1, RELA, CD177, MMP9, CD55
Column: SupplementaryTable5RNAseqGroupAvs118.xlsx-GSEA-GO-Unnamed_32
Caption: The PBMC transcriptome data from the CF (**Supplementary Table 5**)

Genes (41): MDK, PRKCD, RELB, CCL3, FPR1, C5AR1, ADAM8, LILRB2, IL1R1, TLR8, TYROBP, SEMA7A, S100A12, GNAI3, C3AR1, RPS6KA5, TGFB1, ARRB2, IL12RB1, IKBKG, MAPK14, CREB3, HLA-F, SPAG9, AKT1, TICAM1, ADAM17, PELI1, DDX3X, ADAR, PAK1, FCGR2A, TLR1, IL4R, HLA-E, RAF1, HSPA1A, DNAJC3, FLOT1, SIRPB1, FLOT2
Column: SupplementaryTable5RNAseqGroupAvs118.xlsx-GSEA-GO-Unnamed_33
Caption: The PBMC transcriptome data from the CF (**Supplementary Table 5**)

Genes (39): EP300, FPR2, IRF7, F2RL1, IFNL1, TREX1, TICAM1, NMI, FPR1, ITGB2, TLR8, SPHK1, TLR4, MAPK14, MAPK3, HYAL2, DAPK2, CD177, MAPKAPK2, GRN, CCL3, PSMB10, C5AR1, ITGA1, TYROBP, PLAUR, ITGAM, LRRK2, NFKBIA, B2M, RAB3A, NFE2L2, LILRA2, CCL19, GPSM3, AP1G1, LILRB2, DDX3X, HLA-F
Column: SupplementaryTable5RNAseqGroupAvs118.xlsx-GSEA-GO-Unnamed_34
Caption: The PBMC transcriptome data from the CF (**Supplementary Table 5**)

Genes (36): SIRPA, GNAI2, CCL3, FBXW7, IRF7, AP1G1, HCK, SORL1, HFE, PTAFR, PSMB9, TNFAIP6, ARFGAP3, ZC3H12A, CSF1, PARP9, LYN, PAK1, CLEC7A, PLK3, IRAK2, BCL10, SIRPB1, HSPA1A, IL18RAP, TICAM1, TNFRSF1A, LILRB2, TLR6, MAPK3, ING2, SPHK1, RIPK2, C3AR1, FPR1, BST1
Column: SupplementaryTable5RNAseqGroupAvs118.xlsx-GSEA-GO-Unnamed_35
Caption: The PBMC transcriptome data from the CF (**Supplementary Table 5**)

Genes (38): FBXW7, AKT1, C5AR1, TNFRSF1B, TGFB1, TLR9, PRKD2, TICAM1, IL18RAP, CXCL8, PSMB3, SLC11A1, C3AR1, NOD2, TBK1, SORT1, HCK, CXCL1, GRN, EIF2AK2, PAK1, CCL19, MAPK3, BST1, S100A9, S100A8, BCL10, FPR1, IL33R, DYSF, HSPA1A, PYCARD, DNAJA1, NOTCH1, DDX3X, GHRL, MAPK14, CLEC7A
Column: SupplementaryTable5RNAseqGroupAvs118.xlsx-GSEA-GO-Unnamed_36
Caption: The PBMC transcriptome data from the CF (**Supplementary Table 5**)

Genes (41): MAPKAPK2, HLA-F, TGFB1, F2RL1, S100A9, LRRK2, MAPK14, SERPING1, CYBA, PTAFR, IL18RAP, RIPK2, HIP1, OSM, INHBB, IL12RB1, LDLR, BST1, IFNGR1, APC2, ITGB2, PARP9, LILRB2, CHGA, NFAM1, MAP3K3, PTPN6, DDX3X, TYROBP, PAK1, CEACAM1, VAV1, TLR4, P2RX1, NLRP6, NOD2, CR1, DNAJA1, C3AR1, IL1B, BAD
Column: SupplementaryTable5RNAseqGroupAvs118.xlsx-GSEA-GO-Unnamed_37
Caption: The PBMC transcriptome data from the CF (**Supplementary Table 5**)

Genes (37): PLCG2, PIK3CD, MAPK14, NFAM1, ARRB2, EIF2AK2, HIF1A, S100A12, CORO1A, CR1, ITGAM, TLR6, DDX3X, ANXA3, RAB1A, NOD2, ZC3H12A, PLSCR1, VAV1, SERPING1, ICAM1, MAP2K3, TNFRSF1B, PDCD4, HSPA1A, SLC11A1, MAPKAPK2, PDE2A, TGFB1, AIM2, TICAM1, C3AR1, LILRB3, RPS6KA5, GRB2, CCL3, FLOT1
Column: SupplementaryTable5RNAseqGroupAvs118.xlsx-GSEA-GO-Unnamed_38
Caption: The PBMC transcriptome data from the CF (**Supplementary Table 5**)

Genes (40): IL27, IL1R2, ARRB2, TGFB1, B4GALT1, CCL19, TLR9, DOCK4, FGR, HLA-E, BMP2, GSN, F2RL1, IL4R, TBK1, NFAM1, PIK3AP1, PTAFR, PDCD4, TNFAIP3, RAC2, CSK, TREX1, TICAM1, FCER1G, FES, INHBB, CYBA, SIRPA, TYROBP, UNC13D, RELA, CD55, P2RX1, CHGA, FPR2, RAF1, ANGPT1, TRIM6, LILRB3
Column: SupplementaryTable5RNAseqGroupAvs118.xlsx-GSEA-GO-Unnamed_39
Caption: The PBMC transcriptome data from the CF (**Supplementary Table 5**)

Genes (40): HLA-E, HCK, C5AR1, SREBF1, LILRB3, CLEC4E, RELB, PROK2, CLEC7A, SGTA, IL1B, PTAFR, ANXA3, ARRB2, CD59, ICAM1, RIGI, CD14, IGF2R, GRN, MAPK3, IL4R, TREX1, BCL10, MAPKAPK2, NFAM1, RAC2, RELA, MAPK14, TLR8, RIPOR1, PINK1, FPR1, SORL1, FGR, MMP9, NOD2, IL18R1, TNFAIP3, TICAM1
Column: SupplementaryTable5RNAseqGroupAvs118.xlsx-GSEA-GO-Unnamed_40
Caption: The PBMC transcriptome data from the CF (**Supplementary Table 5**)

Genes (39): SEMA4D, PLCG2, LDLR, TCIRG1, SLC11A1, ICAM1, CD55, PRKD2, RIGI, ZC3H12A, TXN, TLR8, BST1, TANK, TLR2, TNIP1, BAD, FCGR2A, FUT7, RAB8A, BATF, HYAL2, AIM2, TGFB1, S100A9, ARRB2, CD59, TNFRSF1B, RAC2, UNC13D, GHRL, RIPK2, PELI1, EDN1, IRAK2, LAMP3, TLR4, SEMA7A, IL18RAP
Column: SupplementaryTable5RNAseqGroupAvs118.xlsx-GSEA-GO-Unnamed_41
Caption: The PBMC transcriptome data from the CF (**Supplementary Table 5**)

Genes (38): FLOT1, BST2, IRF7, FPR1, BAIAP3, ARRB2, AGPAT2, NR1H2, CD59, STX3, IKBKG, LAT2, TNFRSF1A, RIPK2, RILP, TLR4, TREX1, S100A8, CR1, FCGR2A, C5AR1, TLR8, RELA, MAPK14, EDN1, CCL19, VEGFA, NLRC5, SBNO2, RGS2, CD55, TLR6, NOD2, NLRP6, MMP9, MAPKAPK2, ANGPT1, EIF2AK2
Column: SupplementaryTable5RNAseqGroupAvs118.xlsx-GSEA-GO-Unnamed_42
Caption: The PBMC transcriptome data from the CF (**Supplementary Table 5**)

Genes (43): BCL10, TLR6, CARD16, LITAF, TLR4, AKT1, B2M, TLR1, EP300, RELB, ZC3H12A, PIK3AP1, INHBB, RAB3A, RPS6KA5, TLR2, RELA, TNFAIP6, IL18RAP, CREBBP, PGLYRP1, ICAM1, CD46, CCL3, FLOT1, SELL, ITGAX, PARP9, CLEC4D, MMP9, SFRP2, HLA-F, PELI1, PTAFR, BCL6, CD55, NFKBIA, SEMA7A, CCL19, HIF1A, FCGR2A, LAT2, NOTCH1
Column: SupplementaryTable5RNAseqGroupAvs118.xlsx-GSEA-GO-Unnamed_43
Caption: The PBMC transcriptome data from the CF (**Supplementary Table 5**)

Genes (36): FPR2, TYROBP, PRKD2, NFKBIA, CXCR1, IL31RA, PAK1, ADAM17, RGS19, SELL, LAT2, TLR1, GNAI2, HCK, HFE, IL1R1, RHOG, RELB, MAPK3, TICAM1, IDO1, NOD2, RPS6KA5, TRIM6, FGR, CD14, LILRB2, TREX1, SOCS3, TNIP1, CCL19, STAT3, GHRL, LILRA2, MAPK14, SERPING1
Column: SupplementaryTable5RNAseqGroupAvs118.xlsx-GSEA-GO-Unnamed_44
Caption: The PBMC transcriptome data from the CF (**Supplementary Table 5**)

Genes (37): PIK3CD, CASP4, RAF1, UNC13D, LDLR, HCK, RELB, C5AR1, VEGFA, RHOG, IRAK2, RIPK2, TNFAIP3, ICAM1, HDAC5, GNAI2, SELL, MME, RAPGEF2, CD274, TBK1, LYN, BST2, PYCARD, FPR1, EDN1, TGFB1, HLA-E, FZD5, CYRIB, CD46, TNFRSF4, BCL10, CSF1, CEACAM1, CYBA, FGR
Column: SupplementaryTable5RNAseqGroupAvs118.xlsx-GSEA-GO-Unnamed_45
Caption: The PBMC transcriptome data from the CF (**Supplementary Table 5**)

Genes (38): CCL19, C5AR1, AKT1, PRKCD, CD58, ADAM17, CD63, HLA-F, SIRPA, ARRB2, BST1, IL1B, IRF7, NFAM1, LILRB2, RARA, ANGPT1, AGTRAP, PPM1F, IKBKG, PYCARD, PLCG2, CFP, CSF1, CSK, PRKD2, STAT3, SEMA7A, ALPK1, FBXW7, VEGFA, C3AR1, RHOG, TICAM1, PDE2A, STXBP2, LILRA2, TCIRG1
Column: SupplementaryTable5RNAseqGroupAvs118.xlsx-GSEA-GO-Unnamed_46
Caption: The PBMC transcriptome data from the CF (**Supplementary Table 5**)

Genes (38): CXCL8, FOS, IL12RB1, RIPK2, PRKCD, SLPI, ADAM17, IL1RN, DDX3X, CD55, TNFRSF1A, FZD5, CD177, CYBA, TBK1, FLOT1, PML, SLC11A1, STXBP2, MMP9, LILRA2, DYSF, CYRIB, TLR9, SEMA7A, NFKBIA, SELL, TIFA, FCER1G, DNAJA1, CSF1, F2RL1, TIMP2, TNFRSF14, CD58, TLR4, C3AR1, AGPAT2
Column: SupplementaryTable5RNAseqGroupAvs118.xlsx-GSEA-GO-Unnamed_47
Caption: The PBMC transcriptome data from the CF (**Supplementary Table 5**)

Genes (42): STXBP2, GPR17, TNFAIP3, S100A12, CCL19, ANGPT1, SEC14L1, TLR9, DDX3X, TGFB1, CEACAM1, SIRPB1, PTAFR, F2RL1, TLR8, HIF1A, SDF4, NOTCH1, TYROBP, FPR1, FFAR2, MDK, ITGAX, SPAG9, ADAM8, IL1B, STX1A, HCK, SLC11A1, CCL3, IGF1R, GHRL, KLF4, AIM2, IL27, SIRPA, NMI, NFAM1, BCL10, HLA-F, CHGA, CFP
Column: SupplementaryTable5RNAseqGroupAvs118.xlsx-GSEA-GO-Unnamed_48
Caption: The PBMC transcriptome data from the CF (**Supplementary Table 5**)

Genes (41): SPATA2, FZD5, IL27, LRRK2, EP300, CCL3, SPHK1, GRN, CD59, PML, MMP9, TCIRG1, FPR1, GSDMD, CD177, CXCR1, FFAR3, HERC5, CEBPB, CD14, KLF5, LY96, CORO1A, IL12RB1, LYN, CHGA, DDX3X, MAPKAPK2, NOTCH1, NFKBIA, ITGB2, TRIB1, HLA-F, AIM2, NFAM1, PPM1F, IL18R1, PINK1, LILRB3, HSPA1A, TLR6
Column: SupplementaryTable5RNAseqGroupAvs118.xlsx-GSEA-GO-Unnamed_49
Caption: The PBMC transcriptome data from the CF (**Supplementary Table 5**)

Genes (39): CLEC4E, PAK1, UNC13D, FPR2, PSME2, BCL10, FCGR2A, SIRPB1, HSPA1A, TICAM1, RELA, TXN, ITGAM, ADGRG3, PRKCD, PTPN6, FCGR1A, B4GALT1, TBK1, CCL19, ICAM1, MMP9, YTHDF3, HLA-E, RIGI, SLC11A1, GHRL, EDN1, CCL3, IRF7, ANXA3, CD46, FLOT1, CD59, TLR1, LILRA5, CXCL8, TNFRSF14, MME
Column: SupplementaryTable5RNAseqGroupAvs118.xlsx-GSEA-GO-Unnamed_50
Caption: The PBMC transcriptome data from the CF (**Supplementary Table 5**)

Genes (40): CD55, HLA-F, LY96, IL1B, IL27, RAF1, VAV1, S100A12, CSF1, LCP2, RPS6KA5, BAIAP2, LRRK2, LILRA5, TLR1, CFP, MAPK14, GRN, SPHK1, PML, AIM2, PIK3CD, PRKD2, AP1G1, C5AR2, FLOT1, VEGFA, LILRA2, HFE, RAB8B, ALOX5, PSME1, TBK1, FPR2, IFNGR1, PTPN6, PLCG2, PTAFR, PLAU, P2RX1
Column: SupplementaryTable5RNAseqGroupAvs118.xlsx-GSEA-GO-Unnamed_51
Caption: The PBMC transcriptome data from the CF (**Supplementary Table 5**)

Genes (39): FCGR2A, TRIM6, IL12RB1, PLSCR1, CD46, DNAJC3, ADRA2B, TANK, CLEC7A, PIK3CD, IL18RAP, FZD5, CLEC4E, STAT1, CR1, BAK1, GSN, TLR9, EDN1, PAK1, FCER1G, PML, SORL1, ITGAX, BST2, TNFRSF4, GRN, PDE4B, TNFRSF1B, IL33R, RIGI, SEC14L1, AKT1, ADGRE5, SDCBP, CEACAM1, CD59, HYAL2, BST1
Column: SupplementaryTable5RNAseqGroupAvs118.xlsx-GSEA-GO-Unnamed_52
Caption: The PBMC transcriptome data from the CF (**Supplementary Table 5**)

Genes (42): HLA-E, CR1, ADAM8, PLAUR, MAP3K3, PYCARD, LILRB2, C3AR1, VEGFA, GSN, TIMP2, RAPGEF3, FFAR2, MMP25, BAD, FCGR2A, TLR8, ANGPT1, SEC14L1, RND2, SELL, LRRK2, IFIH1, SOCS1, ADORA2A, MAPK14, S100A12, GSDMD, LY96, CLEC4D, HCK, S100A9, NOD2, PTPN6, PLCG2, IRF7, B4GALT1, GBP5, IL4R, PDCD4, ALPK1, DDX3X
Column: SupplementaryTable5RNAseqGroupAvs118.xlsx-GSEA-GO-Unnamed_53
Caption: The PBMC transcriptome data from the CF (**Supplementary Table 5**)

Genes (44): CD274, BST2, ITGA1, BAK1, RHOF, CD55, MMP9, PRKCD, CCL3, ROCK1, BMP2, TIFA, NFAM1, PDE4B, TNFAIP3, IRF1, MAPK14, SLPI, PTPN6, TLR2, TNFRSF14, IRAK2, SDCBP, VAV1, TSG101, RAC2, IFNGR1, IL4R, FLOT2, LILRA2, CYRIB, MAP2K3, PLSCR1, TLR6, LYN, GBP1, ADAM17, HLA-F, CARD16, PML, CLEC4D, IL31RA, BCL6, RELA
Column: SupplementaryTable5RNAseqGroupAvs118.xlsx-GSEA-GO-Unnamed_54
Caption: The PBMC transcriptome data from the CF (**Supplementary Table 5**)

Genes (44): IL18R1, GHRL, ADAM17, FZD5, TYROBP, STXBP2, UBE2B, AP1G1, STAT1, AIM2, ISG15, NLRC5, RIGI, TLR1, SEMA4D, SPAG9, B2M, S100A9, PML, HIF1A, RALB, CD59, FFAR2, BAIAP2, F2RL1, SELL, TGFB1, C5AR2, TUBB4B, VAV1, NOTCH1, PELI1, BMP2, MME, TIMP2, IKBKG, EIF2AK2, PLSCR1, TNFAIP3, MAPK14, FBXW7, LILRB3, TLR8, FPR2
Column: SupplementaryTable5RNAseqGroupAvs118.xlsx-GSEA-GO-Unnamed_55
Caption: The PBMC transcriptome data from the CF (**Supplementary Table 5**)

Genes (43): UNC119, PGLYRP1, NFKBIA, IFNGR1, MAPK14, PARP9, NLRC5, TSG101, TNFAIP3, ROCK1, CXCR1, TRIM25, HYAL2, SERPING1, COTL1, C3AR1, HLA-E, TRIM6, SIN3A, TBK1, CD177, CLEC4E, AIM2, PROK2, TLR6, GBP1, DDX3X, TNFRSF1B, ATP11A, CSK, B4GALT1, S100A9, ICAM1, LRRK2, FCGR2A, GRN, IL1R1, CCL3, UNC93B1, S100A8, PDE4B, SFRP2, SPHK1
Column: SupplementaryTable5RNAseqGroupAvs118.xlsx-GSEA-GO-Unnamed_56
Caption: The PBMC transcriptome data from the CF (**Supplementary Table 5**)

Genes (40): MUC5B, PELI1, P2RX1, S100A8, PINK1, EDN1, ANGPT1, MMP9, HLA-F, SOCS1, SIRPB1, OSM, DUSP1, C5AR1, TLR1, PGLYRP1, LAT2, HSPA1A, CD46, CEACAM3, RPS6KA5, TRIM6, SERPING1, SPAG9, SEMA4D, SORL1, KLF4, CCL3, TREX1, IFIH1, FPR1, VAV1, EIF2AK2, BAD, IRF7, CR1, GBP5, ARRB2, TGFB1, CA4
Column: SupplementaryTable5RNAseqGroupAvs118.xlsx-GSEA-GO-Unnamed_57
Caption: The PBMC transcriptome data from the CF (**Supplementary Table 5**)

Genes (44): SLK, IRAK2, IFIH1, MAPK3, CLEC4D, HIF1A, CREBBP, ITGA1, C5AR1, INHBB, FFAR3, F2RL1, MMP9, IL12RB1, CORO1A, SOCS1, TXN, ARF1, CCL19, IL18RAP, IL4R, IRF1, RELA, SELL, GRB2, TNFRSF1A, ZBP1, EDN1, CFP, PGLYRP1, ITGAX, CADM4, ADGRE5, LILRA5, PTPN6, BST1, ADAM17, VEGFA, FGR, CXCL1, TREX1, NLRP6, NFASC, SPHK1
Column: SupplementaryTable5RNAseqGroupAvs118.xlsx-GSEA-GO-Unnamed_58
Caption: The PBMC transcriptome data from the CF (**Supplementary Table 5**)

Genes (44): ADAM17, ICAM1, MAPK3, SMPDL3B, TLR9, AP1G1, PIK3CD, DDX3X, STAT1, RHOG, OSM, GBP1, SFRP2, UNC13D, MMP25, NEDD9, BSG, CD59, ALOX5, FLOT1, TNFRSF1A, TBK1, CSF1, GHRL, CD58, NOD2, RPS6KA5, CREB3, TICAM1, IRF7, GBP5, STAT3, MYADM, RIPK2, RGS2, FGR, PFKFB2, SEMA7A, PLAUR, CD55, IFIT5, SDCBP, LILRB2, HIF1A
Column: SupplementaryTable5RNAseqGroupAvs118.xlsx-GSEA-GO-Unnamed_59
Caption: The PBMC transcriptome data from the CF (**Supplementary Table 5**)

Genes (46): LILRA5, TIMP2, TRIM6, GADD45G, ISG15, PRKD2, IRF7, SELENOK, PLAU, IL1RAP, HCK, CFLAR, ANXA3, SGK3, BCL10, DCST1, NMI, GBP5, STAT3, CFP, GBP1, VAV1, MAPK14, AKT1, BCL6, IL31RA, IRF1, CASS4, LY96, NLRC5, FCGR2A, DDX3X, DAPK2, RAF1, PARP9, RCVRN, FLOT2, GSN, EDN1, IFNL1, IL1RN, RAC2, DYSF, UNC13D, PADI2, TYROBP
Column: SupplementaryTable5RNAseqGroupAvs118.xlsx-GSEA-GO-Unnamed_60
Caption: The PBMC transcriptome data from the CF (**Supplementary Table 5**)

Genes (43): HIF1A, BCL10, GNAI2, TGFB1, TRAFD1, IL4R, ANGPT1, CD177, MAPKAPK2, IL1RN, CHGA, TNFRSF1A, MMP9, PLAUR, PSMB10, ROCK1, TRIM6, RASSF2, CSF1, CFP, PAK1, NR1H2, IRAK2, BAD, IL1R1, RELA, SEC14L1, STX3, BATF, AGPAT2, FGF13, RND2, PADI2, HSPA1A, FLOT2, MME, TNFSF14, CD59, PELI1, AKT1, TLR8, GRN, CEBPB
Column: SupplementaryTable5RNAseqGroupAvs118.xlsx-GSEA-GO-Unnamed_61
Caption: The PBMC transcriptome data from the CF (**Supplementary Table 5**)

Genes (45): PADI2, FAS, TRIM6, ITGAX, AKT1, MMP9, ZBP1, NR1H2, FZD5, TLR9, FCGR2A, STAT1, MAP3K3, EP300, SERPING1, DTX3L, CFLAR, PSME2, IL1RAP, ADAM8, PRKCD, FFAR2, HYAL2, RIPK2, BST2, BAIAP2, FPR1, MAPK14, TRIB1, ANXA3, APC2, BCL3, FGR, IDO1, GAB2, SCARF1, IL1RN, SOCS1, SPAG9, ITGAM, MAPK8IP1, SIRPB1, PLAU, ATP6V0C, TNFAIP6
Column: SupplementaryTable5RNAseqGroupAvs118.xlsx-GSEA-GO-Unnamed_62
Caption: The PBMC transcriptome data from the CF (**Supplementary Table 5**)

Genes (43): NLRC5, SORL1, CXCL1, DNAJA1, TNFAIP3, STAT3, LILRB2, HIF1A, GHRL, CLEC7A, IRF1, LY96, RAC2, PSME1, RAF1, HLA-F, LAT2, C5AR1, ITGB2, ADGRE2, MAPK3, RELA, RAB21, CXCR1, ADRA2B, MAPK8IP2, SKIL, LHFPL2, CARD16, GDF15, GAB2, TLR10, MAPK13, BMP2, ITGAM, MAP2K3, TLR8, AGPAT2, TNFRSF1A, SDCBP, TICAM1, ZC3H12A, IL1RN
Column: SupplementaryTable5RNAseqGroupAvs118.xlsx-GSEA-GO-Unnamed_63
Caption: The PBMC transcriptome data from the CF (**Supplementary Table 5**)

Genes (44): RAPGEF2, TREX1, SPHK1, ZBP1, KCNQ1, ADGRE5, PELI1, EIF2AK2, MME, NECAB2, MAPK3, PSMB9, SH3BP1, SEMA4D, PML, ADGRE2, STAT1, C3AR1, TBK1, BCL10, BMP2, SGK1, SELL, RAB3A, ICAM1, APOA2, S100A8, CD274, SEMA7A, HLA-E, RAC2, LILRB2, FLOT1, PROK2, ALOX5, ARRB2, FES, ITGAX, PADI2, MAP3K3, CLEC7A, S100A9, EDN1, TNFRSF4
Column: SupplementaryTable5RNAseqGroupAvs118.xlsx-GSEA-GO-Unnamed_64
Caption: The PBMC transcriptome data from the CF (**Supplementary Table 5**)

Genes (42): ARF1, DDX3X, OSM, PADI2, RAPGEF2, CXCR1, NFAM1, BST2, TRIM6, PROK2, DTX3L, AKT1, TLR1, CEACAM1, CD58, AP2A1, S100A9, IGF2R, UBE2D3, IDO1, ANGPT1, TRIM25, MMP25, GBP5, INPP5K, TNFAIP3, VEGFA, MEFV, RHOG, PARP9, RELB, PAK1, FES, S100A8, PSMB3, GPR17, NFKB2, MAP2K3, ADAM17, PELI1, ZC3H12A, NLRC5
Column: SupplementaryTable5RNAseqGroupAvs118.xlsx-GSEA-GO-Unnamed_65
Caption: The PBMC transcriptome data from the CF (**Supplementary Table 5**)

Genes (43): CHGA, AIM2, TCIRG1, PPIF, LY96, SOCS1, LILRA5, SEC14L1, VAV1, BMP2, RIGI, PELI1, CARD16, BST2, LILRA2, DDX3X, RPS6KA5, IFNGR1, S100A9, STAT3, SFRP2, ADGRG3, AKT1, C3AR1, PARP9, SEMA4D, CNN2, LILRB3, TIMP2, CD14, CYBA, LYN, PGLYRP1, STX3, GAB2, PSMB10, PAK1, HLA-E, DYSF, GRB2, CCL19, EIF2AK2, IL10RB
Column: SupplementaryTable5RNAseqGroupAvs118.xlsx-GSEA-GO-Unnamed_66
Caption: The PBMC transcriptome data from the CF (**Supplementary Table 5**)

Genes (45): RHOG, RIPK2, NMI, PROK2, S100A8, PTAFR, IL18RAP, CCL3, CNN2, STX1A, RAC2, ADAM17, RHOF, FOS, SLK, GNAI2, HLA-E, FGR, BST2, PRKCD, TLR4, HYAL2, FFAR3, ZBP1, RPS6KA5, PLAU, PSME2, CHGA, RELA, TICAM1, AGPAT2, SPAG9, PIK3CD, FLOT1, PLSCR1, SORL1, GBP5, HLA-F, AIM2, STAT3, ANXA3, PLAUR, INHBB, PTPRN2, ZC3H12A
Column: SupplementaryTable5RNAseqGroupAvs118.xlsx-GSEA-GO-Unnamed_67
Caption: The PBMC transcriptome data from the CF (**Supplementary Table 5**)

Genes (44): MAPK3, TLR4, PGLYRP1, TIMP2, FGR, TREX1, CCL19, CSF1, CD63, ICAM1, ANXA3, MCTP1, TICAM1, UNC13D, GNAI2, B2M, TLR8, NOD2, NFKBIA, AGPAT2, SIRPA, HLA-F, SEMA4D, IL18R1, ATP11A, RAF1, S100A12, SPHK1, SERPINB1, UBE2D3, RIGI, ADAM17, EDN1, MAPKAPK2, WLS, CXCR3, RPS6KA5, IL4R, PSME1, CEBPB, IFIT5, PLAU, APOA2, EIF2AK2
Column: SupplementaryTable5RNAseqGroupAvs118.xlsx-GSEA-GO-Unnamed_68
Caption: The PBMC transcriptome data from the CF (**Supplementary Table 5**)

Genes (42): NFKBIA, TCIRG1, NBEAL2, HIF1A, HYAL2, TSG101, GRN, S100A9, BST1, ICAM1, CD58, TNFAIP3, KLF4, HCK, IL33R, FGR, TMF1, CFP, CCRL2, SORL1, FBXW7, BID, TGFB1, VEGFA, PDE4B, LILRA5, SDCBP, ZBP1, PSMB9, PARP9, ATP6V0C, STX3, TLR8, RELB, GADD45G, ITGAX, ANGPT1, SFRP2, ING2, LY96, CD46, IFNGR1
Column: SupplementaryTable5RNAseqGroupAvs118.xlsx-GSEA-GO-Unnamed_69
Caption: The PBMC transcriptome data from the CF (**Supplementary Table 5**)

Genes (45): CYRIB, HCK, GRB2, PSMB3, SELENOK, DDX3X, AKT1, UNC13D, LRRK2, IL17C, SPHK1, ICAM1, ITGAM, PSMB10, RELB, PLCG2, CSF1, FFAR2, AIM2, DNAJA1, AGPAT2, GADD45B, ZC3H12A, GADD45G, B2M, TNFAIP6, ARRB2, CXCR1, LILRA2, NFE2L2, RAB3A, INPP5K, CEBPB, BATF, CTSD, SIRT2, HTRA2, ITGA1, CD63, TNFAIP3, IFNGR1, SIGLEC5, S100A8, IL27, IL18RAP
Column: SupplementaryTable5RNAseqGroupAvs118.xlsx-GSEA-GO-Unnamed_70
Caption: The PBMC transcriptome data from the CF (**Supplementary Table 5**)

Genes (45): TLR10, EP300, ACSL1, VEGFA, CFP, MDK, IL12RB1, FURIN, RNF31, AKT1, S100A12, FCER1G, HIF1A, MAPK14, TLR6, PGLYRP1, ADIPOR1, CHGA, PPM1F, IL1RN, SBNO2, PRELID1, CNN2, MAPK13, CEACAM3, IL18R1, ATP6V0C, ITGAX, FBXW7, IGF1R, IGF2R, CEACAM1, SOCS1, GHRL, SFRP2, IRAK2, NOD2, PSME2, ZC3H12A, HCK, CLEC4E, TRIM6, CD53, TREX1, MAP3K11
Column: SupplementaryTable5RNAseqGroupAvs118.xlsx-GSEA-GO-Unnamed_71
Caption: The PBMC transcriptome data from the CF (**Supplementary Table 5**)

Genes (43): DNAJA1, DNAJC3, S100A9, SEMG1, CD46, RELA, PPM1F, STX1A, PML, ARRB2, PAK1, ANXA3, LAMP2, FGR, CXCR1, TNFSF14, IKBKG, PSME1, TLR1, NOTCH1, TGFB1, GPR37L1, PLCG2, ADGRG3, GNAI2, TRAF7, NFASC, RELB, IFIH1, LILRA2, CCDC88B, IRAK2, HSPA1A, GADD45G, MAP3K3, TNFAIP3, EDN1, SASH3, SPHK1, RIGI, PINK1, IL18RAP, RBCK1
Column: SupplementaryTable5RNAseqGroupAvs118.xlsx-GSEA-GO-Unnamed_72
Caption: The PBMC transcriptome data from the CF (**Supplementary Table 5**)

Genes (42): IL31RA, CLEC7A, TXN, IRAK2, GBP1, PLCG2, AGAP2, UNC13D, TLR9, PTPN6, RHOF, IL1R1, FPR1, PSMB9, RAPGEF3, RAC2, C5AR2, IL1B, HIP1, B2M, NOTCH1, ARL8A, ITGB2, SOCS1, ADIPOR1, MME, LILRA2, TLR6, GNAI2, TCIRG1, GSDMD, PADI2, MAP2K3, KLF4, GRB2, PELI1, IGF1R, GRB10, PTPRN2, NFKBIA, IL33R, SEC14L1
Column: SupplementaryTable5RNAseqGroupAvs118.xlsx-GSEA-GO-Unnamed_73
Caption: The PBMC transcriptome data from the CF (**Supplementary Table 5**)

Paper: PMC7523134 (part 2 of 6)
